Paper: PMC12392066
Gene lists read by software from the paper's tables and supplementary files (Rummagene). Names were converted to human gene symbols, whatever the organism studied; row order is not kept.

Column: ANA-98-448.nxml-TABLE_3-Gene_name
Genes (18): MYO5A NPC1 CLN6 CLN8 NEU1 CTSA SUMF1 HEXB GRN GLB1 CTSD CLN5 PPT1 TPP1 CLN3 HEXA MFSD8 LYST

Column: ANA-98-448.nxml-TABLE_4-Gene
Genes (6): NPC1 RUBCN PEX10 CTSA TPP1 PEX2

Column: ANA-98-448.nxml-TABLE_5-Gene
Genes (9): DNAJC3 UCHL1 WFS1 ITM2B INPP5K SCYL1 SIL1 TRAPPC11 UBA5

Column: ANA-98-448.nxml-TABLE_6-Gene
Genes (13): BBS12 VPS13D BBS10 STUB1 RNF216 DNAJC19 CLPB SQSTM1 IRF2BPL LRSAM1 DNAJC5 MKKS SACS
